Paper: PMC3348545 (part 4 of 8)
Source: Rummagene, which extracts columns of genes from supplementary tables. Genes are given as human symbols even where the study used another organism, and not in the table's order.

Column: NIHMS263168-supplement-3.pdf-170-C9orf93
Caption: genes in WM262 cells, whereas there is minimal binding in WM451Lu cells (Fig. 3c, **Supplementary Tables 1**)
Genes (53): ACER2, ACO1, ADAMTSL1, BNC2, C9orf72, CAAP1, CDKN2A, CDKN2B, CNTLN, DENND4C, DMRTA1, ELAVL2, EQTN, FOCAD, HACD4, HAUS6, IFNA1, IFNA10, IFNA13, IFNA14, IFNA16, IFNA17, IFNA2, IFNA21, IFNA4, IFNA5, IFNA6, IFNA7, IFNA8, IFNB1, IFNE, IFNK, IFNW1, IFT74, KLHL9, LINGO2, LRRC19, MLLT3, MOB3B, MTAP, NDUFB6, PLAA, PLIN2, RIGI, RPS6, RRAGA, SAXO1, SH3GL2, SLC24A2, TAF1L, TEK, TOPORS, TUSC1

Column: NIHMS263168-supplement-3.pdf-171-LOC401498
Caption: genes in WM262 cells, whereas there is minimal binding in WM451Lu cells (Fig. 3c, **Supplementary Tables 1**)
Genes (41): APTX, AQP3, AQP7, ARID3C, ATOSB, B4GALT1, BAG1, CCL19, CCL21, CCL27, CHMP5, CNTFR, DCAF12, DCTN3, DNAI1, DNAJA1, DNAJB5, ENHO, FAM219A, FANCG, GALT, IL11RA, KIF24, MYORG, NFX1, NOL6, NUDT2, PIGO, PRSS3, RPP25L, SIGMAR1, SMU1, SPATA31G1, SPINK4, SPMIP6, STOML2, UBAP1, UBAP2, UBE2R2, UNC13B, VCP

Column: NIHMS263168-supplement-3.pdf-172-RUSC2
Caption: genes in WM262 cells, whereas there is minimal binding in WM451Lu cells (Fig. 3c, **Supplementary Tables 1**)
Genes (46): ALDH1B1, ARHGEF39, CA9, CCDC107, CCIN, CD72, CLTA, CNTNAP3, CREB3, DCAF10, EXOSC3, FAM221B, FBXO10, FRMPD1, GBA2, GLIPR2, GNE, GRHPR, HINT2, HRCT1, IGFBPL1, MELK, NPR2, OR13J1, OR2S2, PAX5, POLR1E, RECK, RGP1, RNF38, SHB, SIT1, SLC25A51, SPAG8, SPATA31A1, SPATA31A3, SPATA31A5, TESK1, TLN1, TMEM8B, TOMM5, TPM2, TRMT10B, ZBTB5, ZCCHC7, ZNF658

Column: NIHMS263168-supplement-3.pdf-173-FAM75A7
Caption: genes in WM262 cells, whereas there is minimal binding in WM451Lu cells (Fig. 3c, **Supplementary Tables 1**)
Genes (36): ABHD17B, ALDH1A1, ANKRD20A1, ANXA1, APBA1, C9orf40, C9orf85, CARNMT1, CEMIP2, CFAP95, ENTREP1, FOXD4L3, FOXD4L4, FOXD4L5, FOXD4L6, FXN, GDA, KLF9, MAMDC2, PABIR1, PGM5, PIP5K1B, PRKACG, PTAR1, RORB, SMC5, SPATA31A5, SPATA31A7, TJP2, TMC1, TMEM252, TRPM3, TRPM6, ZFAND5, ZNG1E, ZNG1F

Column: NIHMS263168-supplement-3.pdf-174-C9orf95
Caption: genes in WM262 cells, whereas there is minimal binding in WM451Lu cells (Fig. 3c, **Supplementary Tables 1**)
Genes (37): AGTPBP1, C9orf153, CDK20, CEP78, CTSL, DAPK1, FOXB2, FRMD3, GAS1, GCNT1, GKAP1, GNA14, GNAQ, GOLM1, HNRNPK, IDNK, ISCA1, KIF27, NAA35, NTRK2, NXNL2, OSTF1, PCSK5, PRUNE2, PSAT1, QNG1, RASEF, RFK, RMI1, SLC28A3, SPATA31E1, SPIN1, TLE1, TLE4, TUT7, UBQLN1, VPS13A

Column: NIHMS263168-supplement-3.pdf-175-C9orf47
Caption: genes in WM262 cells, whereas there is minimal binding in WM451Lu cells (Fig. 3c, **Supplementary Tables 1**)
Genes (47): AOPEP, ASPN, AUH, BARX1, BICD2, CARD19, CDC14B, CENPP, CKS2, DIRAS2, ECM2, ERCC6L2, FAM120A, FAM120AOS, FANCC, FBP1, FBP2, FGD3, GADD45G, HABP4, HSD17B3, IARS1, IPPK, NFIL3, NINJ1, NOL8, NUTM2F, OGN, OMD, PHF2, PRXL2C, PTCH1, PTPDC1, ROR2, S1PR3, SECISBP2, SEMA4D, SHC3, SLC35D2, SLC71A2, SPTLC1, SUSD3, SYK, WNK2, ZNF169, ZNF367, ZNF484

Column: NIHMS263168-supplement-3.pdf-176-ZNF510
Caption: genes in WM262 cells, whereas there is minimal binding in WM451Lu cells (Fig. 3c, **Supplementary Tables 1**)
Genes (48): ALDOB, ALG2, ANKS6, ANP32B, BAAT, CAVIN4, COL15A1, CORO2A, CTSV, CYLC2, ERP44, FOXE1, GABBR2, GALNT12, GRIN3A, HEMGN, INVS, MRPL50, MSANTD3, NANS, NCBP1, NR4A3, NUTM2G, OR13C2, OR13C3, OR13C4, OR13C5, OR13C8, OR13C9, OR13F1, PGAP4, PPP3R2, RNF20, SEC61B, SMC2, STX17, TBC1D2, TDRD7, TEX10, TGFBR1, TMEFF1, TMOD1, TRIM14, TRMO, TSTD2, XPA, ZNF189, ZNF782

Column: NIHMS263168-supplement-3.pdf-177-OR13D1
Caption: genes in WM262 cells, whereas there is minimal binding in WM451Lu cells (Fig. 3c, **Supplementary Tables 1**)
Genes (50): ABCA1, ABITRAM, ACTL7A, ACTL7B, C9orf152, CDC26, CTNNAL1, DNAJC25, ECPAS, ELP1, EPB41L4B, FKBP15, FKTN, FRRS1L, FSD1L, GNG10, HSDL2, INIP, KIAA1958, KLF4, LPAR1, MUSK, NIPSNAP3A, NIPSNAP3B, OR2K2, PALM2AKAP2, PRPF4, PTBP3, PTGR1, PTPN3, RAD23B, RNF183, SHOC1, SLC31A1, SLC31A2, SLC44A1, SLC46A2, SNX30, SUSD1, SVEP1, TAL2, TMEM245, TMEM38B, TXN, TXNDC8, UGCG, WDR31, ZFP37, ZNF462, ZNF483

Column: NIHMS263168-supplement-3.pdf-178-WDR31
Caption: genes in WM262 cells, whereas there is minimal binding in WM451Lu cells (Fig. 3c, **Supplementary Tables 1**)
Genes (44): AKNA, ALAD, AMBP, ASTN2, ATP6V1G1, BHLHE40, BSPRY, C5, C9orf43, CDK5RAP2, CNTRL, COL27A1, DAB2IP, FBXW2, GSN, HDHD3, KIF12, LHX6, MEGF9, MORN5, MRRF, NDUFA8, OR1J1, ORM1, ORM2, PAPPA, PHF19, POLE3, PSMD5, PTGS1, RAB14, RBM18, RGS3, STOM, TLR4, TMEM268, TNC, TNFSF15, TNFSF8, TRAF1, TRIM32, TTLL11, WHRN, ZNF618

Column: NIHMS263168-supplement-3.pdf-179-OR1J2
Caption: genes in WM262 cells, whereas there is minimal binding in WM451Lu cells (Fig. 3c, **Supplementary Tables 1**)
Genes (50): ANGPTL2, ARPC5L, CRB2, DENND1A, GAPVD1, GARNL3, GOLGA1, GPR21, HSPA5, LHX2, LMX1B, LRSAM1, MAPKAP1, MVB12B, NEK6, NIBAN2, NR5A1, NR6A1, OLFML2A, OR1B1, OR1J4, OR1K1, OR1L1, OR1L3, OR1L4, OR1L6, OR1L8, OR1N1, OR1N2, OR1Q1, OR5C1, PBX3, PDCL, PPP6C, PSMB7, RABEPK, RABGAP1, RALGPS1, RC3H2, RPL12, RPL35, SCAI, SLC2A8, STRBP, WDR38, ZBTB26, ZBTB34, ZBTB43, ZBTB6, ZNF79

Column: NIHMS263168-supplement-3.pdf-180-STXBP1
Caption: genes in WM262 cells, whereas there is minimal binding in WM451Lu cells (Fig. 3c, **Supplementary Tables 1**)
Genes (43): AK1, BBLN, CDK9, CERCAM, CFAP157, CIZ1, COQ4, DNM1, DPM2, DYNC2I2, EEIG1, ENDOG, ENG, FPGS, GLE1, GOLGA2, KYAT1, LCN2, LRRC8A, NAIF1, ODF2, PHYHD1, PIP5KL1, PKN3, PTGES2, PTRH1, SET, SH2D3C, SLC25A25, SLC27A4, SPOUT1, SPTAN1, ST6GALNAC4, ST6GALNAC6, STXBP1, SWI5, TBC1D13, TOR2A, TRUB2, TTC16, URM1, ZDHHC12, ZER1

Column: NIHMS263168-supplement-3.pdf-181-NUP188
Caption: genes in WM262 cells, whereas there is minimal binding in WM451Lu cells (Fig. 3c, **Supplementary Tables 1**)
Genes (47): ABL1, AIF1L, AK8, ASB6, ASS1, BARHL1, C9orf50, C9orf78, CRAT, DDX31, DOLK, DOLPP1, EXOSC2, FAM78A, FIBCD1, FNBP1, FUBP3, GFI1B, GPR107, GTF3C4, GTF3C5, IER5L, LAMC3, MED27, MIGA2, NCS1, NTMT1, NTNG2, NUP214, PLPP7, POMT1, PRDM12, PRRC2B, PRRX2, PTGES, PTPA, QRFP, RAPGEF1, SETX, SH3GLB2, SPACA9, TOR1A, TOR1B, TSC1, TTF1, UCK1, USP20

Column: NIHMS263168-supplement-3.pdf-182-CEL
Caption: genes in WM262 cells, whereas there is minimal binding in WM451Lu cells (Fig. 3c, **Supplementary Tables 1**)
Genes (50): ABO, ADAMTS13, ADAMTSL2, BRD3, CACFD1, CAMSAP1, CARD9, COL5A1, DBH, DNLZ, ENTR1, FAM163B, FCN1, FCN2, GBGT1, GLT6D1, GPSM1, INPP5E, KCNT1, LCN1, LCN9, LHX3, MED22, MRPS2, NACC2, OBP2A, OBP2B, OLFM1, PAEP, PIERCE1, PMPCA, PPP1R26, QSOX2, RALGDS, REXO4, RPL7A, RXRA, SARDH, SLC2A6, SNAPC4, SOHLH1, STKLD1, SURF1, SURF2, SURF4, SURF6, TMEM250, UBAC1, VAV2, WDR5

Column: NIHMS263168-supplement-3.pdf-183-SEC16A
Caption: genes in WM262 cells, whereas there is minimal binding in WM451Lu cells (Fig. 3c, **Supplementary Tables 1**)
Genes (46): ABCA2, AGPAT2, ANAPC2, C8G, CCDC183, CLIC3, DIPK1B, DPP7, EDF1, EGFL7, ENTPD2, ENTPD8, FBXW5, FUT7, GRIN1, LCN10, LCN12, LCN15, LCN6, LCN8, LRRC26, MAMDC4, MAN1B1, NDOR1, NELFB, NOTCH1, NOXA1, NPDC1, NRARP, NSMF, PAXX, PHPT1, PNPLA7, PTGDS, RABL6, RNF208, SAPCD2, SLC34A3, SSNA1, TMEM141, TMEM203, TOR4A, TPRN, TRAF2, TUBB4B, UAP1L1

Column: NIHMS263168-supplement-3.pdf-184-MRPL41
Caption: genes in WM262 cells, whereas there is minimal binding in WM451Lu cells (Fig. 3c, **Supplementary Tables 1**)
Genes (37): AGPAT5, ANGPT2, ARHGEF10, ARRDC1, CACNA1B, CLN8, CSMD1, DEFA1, DEFA3, DEFA4, DEFA5, DEFA6, DEFB1, DEFB103A, DEFB103B, DEFB104A, DEFB104B, DEFB105A, DEFB105B, DEFB106A, DEFB106B, DEFB107A, DEFB107B, DLGAP2, DPH7, EHMT1, ERICH1, FBXO25, KBTBD11, MCPH1, MYOM2, OR4F21, SPAG11B, TDRP, XKR5, ZMYND19, ZNF596

Column: NIHMS263168-supplement-3.pdf-185-SPAG11A
Caption: genes in WM262 cells, whereas there is minimal binding in WM451Lu cells (Fig. 3c, **Supplementary Tables 1**)
Genes (44): BLK, C8orf74, CLDN23, CNOT7, CTSB, DEFB103A, DEFB103B, DEFB130A, DEFB134, DEFB136, DLC1, ERI1, FAM167A, FAM86B1, FDFT1, FGF20, FGL1, GATA4, LONRF1, MFHAS1, MICU3, MSR1, MSRA, MTMR7, MTMR9, MTUS1, NEIL2, PDGFRL, PINX1, PPP1R3B, PRAG1, PRSS55, RP1L1, SGCZ, SLC35G5, SLC7A2, SOX7, TNKS, TRMT9B, TUSC3, USP17L2, VPS37A, XKR6, ZDHHC2

Column: NIHMS263168-supplement-3.pdf-186-FGL1
Caption: genes in WM262 cells, whereas there is minimal binding in WM451Lu cells (Fig. 3c, **Supplementary Tables 1**)
Genes (46): ASAH1, ATP6V1B2, BIN3, BMP1, C8orf58, CCAR2, CHMP7, CSGALNACT1, DMTN, DOK2, EGR3, ENTPD4, FGF17, FGL1, FHIP2B, GFRA2, HR, INTS10, LGI3, LOXL2, LPL, LZTS1, NAT1, NAT2, NPM2, NUDT18, PCM1, PDLIM2, PEBP4, PHYHIP, PIWIL2, POLR3D, PPP3CC, PSD3, REEP4, RHOBTB2, SFTPC, SH2D4A, SLC18A1, SLC39A14, SORBS3, TNFRSF10A, TNFRSF10B, TNFRSF10C, TNFRSF10D, XPO7

Column: NIHMS263168-supplement-3.pdf-187-SLC25A37
Caption: genes in WM262 cells, whereas there is minimal binding in WM451Lu cells (Fig. 3c, **Supplementary Tables 1**)
Genes (48): ADAM28, ADAM7, ADAMDEC1, ADRA1A, BNIP3L, CCDC25, CDCA2, CHRNA2, CLU, DCTN6, DOCK5, DPYSL2, DUSP4, EBF2, ELP3, EPHX2, ESCO2, EXTL3, FBXO16, FZD3, GNRH1, GSR, GTF2E2, HMBOX1, INTS9, KCTD9, KIF13B, LEPROTL1, NEFL, NEFM, NKX3-1, NUGGC, PBK, PNMA2, PNOC, PPP2CB, PPP2R2A, PTK2B, RBPMS, SARAF, SCARA3, SCARA5, STC1, STMN4, TEX15, TRIM35, UBXN8, ZNF395

Column: NIHMS263168-supplement-3.pdf-188-PURG
Caption: genes in WM262 cells, whereas there is minimal binding in WM451Lu cells (Fig. 3c, **Supplementary Tables 1**)
Genes (33): ADAM9, ADGRA2, ADRB3, ASH2L, BAG4, BRF2, DDHD2, DUSP26, EIF4EBP1, ERLIN2, FGFR1, GOT1L1, HTRA4, KCNU1, LETM2, LSM1, MAK16, NRG1, NSD3, PLEKHA2, PLPBP, PLPP5, POFUT3, PURG, RAB11FIP1, RNF122, STAR, TACC1, TM2D2, TTI2, UNC5D, WRN, ZNF703

Column: NIHMS263168-supplement-3.pdf-189-ADAM32
Caption: genes in WM262 cells, whereas there is minimal binding in WM451Lu cells (Fig. 3c, **Supplementary Tables 1**)
Genes (46): ADAM18, ADAM2, ALKAL1, ANK1, AP3M2, ATP6V1H, CEBPD, CHRNA6, CHRNB3, CLXN, DKK4, FNTA, GINS4, GOLGA7, GPAT4, HGSNAT, HOOK3, IDO1, IDO2, IKBKB, KAT6A, MCM4, NKX6-3, NPBWR1, OPRK1, PCMTD1, PLAT, POLB, POTEA, PPDPFL, PRKDC, PXDNL, RB1CC1, RNF170, SFRP1, SLC20A2, SMIM19, SNAI2, SNTG1, SPIDR, ST18, TCIM, THAP1, UBE2V2, VDAC3, ZMAT4

Column: NIHMS263168-supplement-3.pdf-190-ATP6V1H
Caption: genes in WM262 cells, whereas there is minimal binding in WM451Lu cells (Fig. 3c, **Supplementary Tables 1**)
Genes (41): ADHFE1, ARMC1, ASPH, BHLHE22, BPNT2, CA8, CHCHD7, CHD7, CLVS1, CRH, CYP7A1, CYP7B1, DNAJC5B, FAM110B, GGH, LYN, LYPLA1, MOS, MRPL15, MTFR1, NKAIN3, NSMAF, PDE7A, PENK, PLAG1, RAB2A, RGS20, RP1, RPS20, RRS1, SDCBP, SDR16C5, SOX17, TCEA1, TGS1, TMEM68, TOX, TRIM55, TTPA, XKR4, YTHDF3

Column: NIHMS263168-supplement-3.pdf-191-C8orf46
Caption: genes in WM262 cells, whereas there is minimal binding in WM451Lu cells (Fig. 3c, **Supplementary Tables 1**)
Genes (45): ARFGEF1, C8orf34, COPS5, CPA6, CRISPLD1, CSPP1, ELOC, EYA1, GDAP1, HEY1, HNF4G, IL7, JPH1, KCNB2, LACTB2, LY96, MCMDC2, MRPS28, MSC, MYBL1, NCOA2, PEX2, PI15, PKIA, PRDM14, PREX2, RDH10, RPL7, SBSPON, SGK3, SLCO5A1, STAU2, STMN2, SULF1, TERF1, TMEM70, TPD52, TRAM1, TRPA1, UBE2W, VCPIP1, XKR9, ZBTB10, ZC2HC1A, ZFHX4

Column: NIHMS263168-supplement-3.pdf-192-LOC389672
Caption: genes in WM262 cells, whereas there is minimal binding in WM451Lu cells (Fig. 3c, **Supplementary Tables 1**)
Genes (44): ATP6V0D2, CA1, CA13, CA2, CA3, CALB1, CHMP4C, CIBAR1, CNBD1, CNGB3, CPNE3, DCAF4L2, DECR1, E2F5, FABP4, FABP5, FABP9, IMPA1, LRRCC1, MMP16, NBN, NECAB1, OSGIN2, OTUD6B, PAG1, PDP1, PIP4P2, PMP2, PSKH2, RALYL, RBIS, RBM12B, RIPK2, RMDN1, RUNX1T1, SLC10A5, SLC26A7, SLC7A13, SNX16, TMEM64, TMEM67, WWP1, ZFAND1, ZNF704

Column: NIHMS263168-supplement-3.pdf-193-CDH17
Caption: genes in WM262 cells, whereas there is minimal binding in WM451Lu cells (Fig. 3c, **Supplementary Tables 1**)
Genes (43): ANKRD46, CCNE2, CFAP418, COX6C, CPQ, DPY19L4, ERICH5, ESRP1, FBXO43, GDF6, GEM, GRHL2, INTS8, KCNS2, LAPTM4B, MATN2, MTDH, MTERF3, NCALD, NDUFAF6, NIPAL2, OSR2, PABPC1, PLEKHF2, POLR2K, POP1, PTDSS1, RAD54B, RGS22, RIDA, RNF19A, RPL30, SDC2, SNX31, SPAG1, STK3, TP53INP1, TSPYL5, UQCRB, VIRMA, VPS13B, YWHAZ, ZNF706

Column: NIHMS263168-supplement-3.pdf-194-NCALD
Caption: genes in WM262 cells, whereas there is minimal binding in WM451Lu cells (Fig. 3c, **Supplementary Tables 1**)
Genes (41): ABRA, ANGPT1, ATP6V1C1, AZIN1, BAALC, CSMD3, CTHRC1, DCAF13, DCSTAMP, DPYS, EBAG9, EIF3E, EIF3H, EMC2, ENY2, EXT1, FZD6, KCNV1, KLF10, LRP12, MED30, NCALD, NUDCD1, ODF1, OXR1, PKHD1L1, RAD21, RIMS2, RRM2B, RSPO2, SAMD12, SLC25A32, SLC30A8, SYBU, TMEM74, TNFRSF11B, TRHR, TRPS1, UBR5, UTP23, ZFPM2

Column: NIHMS263168-supplement-3.pdf-195-COLEC10
Caption: genes in WM262 cells, whereas there is minimal binding in WM451Lu cells (Fig. 3c, **Supplementary Tables 1**)
Genes (52): ADCY8, ANXA13, ASAP1, ATAD2, C8orf76, CCN4, COL14A1, CYRIB, DEPTOR, DERL1, DNAAF11, DSCC1, EFR3A, ENPP2, FAM91A1, FBXO32, FER1L6, GSDMC, HAS2, KCNQ3, KLHL38, LRATD2, MAL2, MRPL13, MTBP, MTSS1, MYC, NDRG1, NDUFB9, NSMCE2, NTAQ1, OC90, PHF20L1, RNF139, SACK1A, SLA, SNTB1, SQLE, ST3GAL1, TAF2, TATDN1, TBC1D31, TG, TMEM65, TMEM71, TRIB1, TYW2, WASHC5, ZFAT, ZHX1, ZHX2, ZNF572

Column: NIHMS263168-supplement-3.pdf-196-ZFAT
Caption: genes in WM262 cells, whereas there is minimal binding in WM451Lu cells (Fig. 3c, **Supplementary Tables 1**)
Genes (48): ADGRB1, AGO2, ARC, CHRAC1, COL22A1, CYP11B1, CYP11B2, DENND3, EEF1D, FAM135B, GFUS, GLI4, GML, GPIHBP1, GPR20, GSDMD, JRK, KCNK9, KHDRBS3, LY6D, LY6E, LY6H, LY6K, LYNX1, LYPD2, MAFA, MAPK15, MROH6, NAPRT, PSCA, PTK2, PTP4A3, PYCR3, RHPN1, SACK1H, SCRIB, SLC45A4, SLURP1, THEM6, TIGD5, TOP1MT, TRAPPC9, TSNARE1, ZC3H3, ZFP41, ZNF623, ZNF696, ZNF707

Column: NIHMS263168-supplement-3.pdf-197-PUF60
Caption: genes in WM262 cells, whereas there is minimal binding in WM451Lu cells (Fig. 3c, **Supplementary Tables 1**)
Genes (41): ADCK5, BOP1, COMMD5, CPSF1, CYC1, DGAT1, EPPK1, EXOSC4, FBXL6, FOXH1, GPAA1, GPT, GRINA, HGH1, HSF1, KIFC2, LRRC14, LRRC24, MAF1, NRBP2, OPLAH, PARP10, PLEC, PPP1R16A, PUF60, RECQL4, RPL8, SCRT1, SCX, SHARPIN, SLC33A2, SLC39A4, SLC52A2, SPATC1, TONSL, VPS28, ZFTRAF1, ZNF251, ZNF34, ZNF517, ZNF7

Column: NIHMS263168-supplement-3.pdf-198-ZNF250
Caption: genes in WM262 cells, whereas there is minimal binding in WM451Lu cells (Fig. 3c, **Supplementary Tables 1**)
Genes (40): ABCF1, ATAT1, C6orf136, C8orf33, GABBR1, GNL1, HLA-A, HLA-E, HLA-F, HLA-G, MAS1L, MOG, MRPS18B, OR10C1, OR11A1, OR2B3, OR2H1, OR2H2, OR2J2, OR2J3, OR2W1, POLR1H, PPP1R10, PPP1R11, PRR3, RNF39, RPP21, TMEM242, TRIM10, TRIM15, TRIM26, TRIM27, TRIM31, TRIM39, TRIM40, UBD, ZFP57, ZNF16, ZNF250, ZNF311

Column: NIHMS263168-supplement-3.pdf-199-C6orf136
Caption: genes in WM262 cells, whereas there is minimal binding in WM451Lu cells (Fig. 3c, **Supplementary Tables 1**)
Genes (45): ABHD16A, AIF1, APOM, ATP6V1G2, BAG6, C6orf15, C6orf47, CCHCR1, CDSN, CSNK2B, DDR1, DHX16, FLOT1, GPANK1, GTF2H4, HLA-B, HLA-C, IER3, LST1, LTA, LTB, LY6G5B, LY6G5C, LY6G6C, LY6G6D, LY6G6F, MCCD1, MDC1, MICA, MICB, MUC21, MUCL3, NCR3, NFKBIL1, NRM, POU5F1, PPP1R18, PRRC2A, PSORS1C1, PSORS1C2, SFTA2, TCF19, TNF, TUBB, VARS2

Column: NIHMS263168-supplement-3.pdf-200-C6orf25
Caption: genes in WM262 cells, whereas there is minimal binding in WM451Lu cells (Fig. 3c, **Supplementary Tables 1**)
Genes (45): AGER, AGPAT1, BRD2, BTNL2, C2, C4A, C4B, CFB, CLIC1, CYP21A2, DDAH2, DXO, EGFL8, EHMT2, GPSM3, HLA-DMA, HLA-DMB, HLA-DOA, HLA-DQA2, HLA-DRA, HLA-DRB1, HSPA1A, HSPA1B, HSPA1L, LSM2, MPIG6B, MSH5, NELFE, NEU1, NOTCH4, PBX2, PPT2, PRRT1, PSMB8, PSMB9, RNF5, SKIC2, SLC44A4, TAP1, TAP2, TNXB, TSBP1, VARS1, WHR1, ZBTB12

Column: NIHMS263168-supplement-3.pdf-201-HLA-DPA1
Caption: genes in WM262 cells, whereas there is minimal binding in WM451Lu cells (Fig. 3c, **Supplementary Tables 1**)
Genes (45): ADAP1, B3GALT4, BRAT1, CHLSN, CHST12, COL11A2, COX19, CYP2W1, DAXX, DNAAF5, EIF3B, FAM20C, GET4, GPER1, GPR146, GRIFIN, HLA-DPB1, HSD17B8, INTS1, IQCE, KIFC1, LFNG, MAD1L1, MAFK, MICALL2, MRM2, NUDT1, PDGFA, PFDN6, PRKAR1B, PSMG3, RGL2, RING1, RPS18, RXRB, SLC39A7, SNX8, SUN1, TAPBP, TMEM184A, UNCX, VPS52, WDR46, ZBTB22, ZFAND2A

Column: NIHMS263168-supplement-3.pdf-202-TTYH3
Caption: genes in WM262 cells, whereas there is minimal binding in WM451Lu cells (Fig. 3c, **Supplementary Tables 1**)
Genes (43): ACTB, AIMP2, AMZ1, AP5Z1, ARL4A, C1GALT1, CARD11, CCZ1B, COL28A1, COXFA4, CYTH3, DAGLB, EIF2AK1, FBXL18, FOXK1, FSCN1, GLCCI1, GNA12, ICA1, INTS15, KDELR2, MMD2, NXPH1, OCM, PAPOLB, PHF14, PMS2, RAC1, RADIL, RBAK, RNF216, RPA3, RSPH10B, SCIN, SDK1, SLC29A4, THSD7A, TMEM106B, TNRC18, USP42, WIPI2, ZDHHC4, ZNF12

Column: NIHMS263168-supplement-3.pdf-203-ARL4A
Caption: genes in WM262 cells, whereas there is minimal binding in WM451Lu cells (Fig. 3c, **Supplementary Tables 1**)
Genes (46): ABCB5, AGMO, AGR2, AGR3, AHR, ANKMY2, ARL4A, BZW2, CCDC126, CDCA7L, CYCS, DGKB, DNAH11, ETV1, FAM221A, FERD3L, GPNMB, GSDME, HDAC9, HNRNPA2B1, HYCC1, IGF2BP3, IL6, ITGB8, KLHL7, MALSU1, MEOX2, NFE2L3, NPVF, NPY, NUP42, OSBPL3, POLR1F, PRPS1L1, RAPGEF5, SNX13, SOSTDC1, SP4, SP8, SPMIP4, STK31, TMEM196, TOMM7, TRA2A, TSPAN13, TWIST1

Column: NIHMS263168-supplement-3.pdf-204-CBX3
Caption: genes in WM262 cells, whereas there is minimal binding in WM451Lu cells (Fig. 3c, **Supplementary Tables 1**)
Genes (46): ADCYAP1R1, AQP1, AVL9, BBS9, CBX3, CHN2, CPVL, CREB5, CRHR2, EVX1, FKBP14, FKBP9, GGCT, GHRHR, HIBADH, HOXA1, HOXA10, HOXA11, HOXA13, HOXA2, HOXA3, HOXA4, HOXA5, HOXA6, HOXA7, HOXA9, INMT, ITPRID1, JAZF1, KBTBD2, LSM5, MTURN, NEUROD6, NOD1, NT5C3A, PDE1C, PLEKHA8, PPP1R17, PRR15, RP9, SCRN1, SKAP2, SNX10, TAX1BP1, WIPF3, ZNRF2

Column: NIHMS263168-supplement-3.pdf-205-BBS9
Caption: genes in WM262 cells, whereas there is minimal binding in WM451Lu cells (Fig. 3c, **Supplementary Tables 1**)
Genes (46): AEBP1, AMPH, ANLN, AOAH, BBS9, BLVRA, BMPER, C7orf25, CDK13, COA1, DBNL, DPY19L1, EEPD1, ELMO1, EPDR1, GCK, GLI3, GPR141, HECW1, HERPUD2, INHBA, MATCAP2, MPLKIP, MRPL32, MRPS24, MYL7, NME8, NPSR1, PGAM2, POLD2, POLM, POU6F2, PSMA2, RALA, SEPTIN7, SFRP4, SPDYE1, STARD3NL, STK17A, SUGCT, TARP, TBX20, UBE2D4, URGCP, VPS41, YAE1

Column: NIHMS263168-supplement-3.pdf-206-GCK
Caption: genes in WM262 cells, whereas there is minimal binding in WM451Lu cells (Fig. 3c, **Supplementary Tables 1**)
Genes (34): ABCA13, ADCY1, C7orf57, CAMK2B, CCM2, COBL, DDC, DDX56, FASTKD4, FIGNL1, GRB10, H2AZ2, HUS1, IGFBP1, IGFBP3, IKZF1, MYO1G, NPC1L1, NUDCD3, OGDH, PKD1L1, PPIA, PURB, RAMP3, SEC61G, SUN3, TMED4, TNS3, UPP1, VSTM2A, VWC2, YKT6, ZMIZ2, ZPBP

Column: NIHMS263168-supplement-3.pdf-207-EGFR
Caption: genes in WM262 cells, whereas there is minimal binding in WM451Lu cells (Fig. 3c, **Supplementary Tables 1**)
Genes (41): ASL, AUTS2, BAZ1B, BCL7B, CALN1, CCT6A, CHCHD2, CRCP, EGFR, FKBP6, FZD9, GALNT17, GUSB, KCTD7, LANCL2, MRPS17, NIPSNAP2, NSUN5, PHKG1, POM121, PSPH, RABGEF1, SBDS, SEPTIN14, SUMF2, TBL2, TMEM248, TPST1, TRIM50, TRIM74, TYW1, VKORC1L1, VOPP1, ZNF107, ZNF117, ZNF138, ZNF273, ZNF479, ZNF680, ZNF713, ZNF92

Column: NIHMS263168-supplement-3.pdf-208-MLXIPL
Caption: genes in WM262 cells, whereas there is minimal binding in WM451Lu cells (Fig. 3c, **Supplementary Tables 1**)
Genes (36): ABHD11, BUD23, CCL24, CCL26, CLDN3, CLDN4, CLIP2, DNAJC30, EIF4H, ELN, GTF2I, GTF2IRD1, GTF2IRD2, GTF2IRD2B, HIP1, HSPB1, LAT2, LIMK1, MDH2, METTL27, MLXIPL, NCF1, POM121C, POR, RCC1L, RFC2, RHBDD2, SSC4D, STX1A, STYXL1, TMEM120A, TMEM270, TRIM73, VPS37D, YWHAG, ZP3

Column: NIHMS263168-supplement-3.pdf-209-DTX2
Caption: genes in WM262 cells, whereas there is minimal binding in WM451Lu cells (Fig. 3c, **Supplementary Tables 1**)
Genes (40): ABCB1, ABCB4, ADAM22, CACNA2D1, CCDC146, CD36, CDK14, CLDN12, CROT, DBF4, DMTF1, DTX2, ELAPOR2, FGL2, FZD1, GNAI1, GNAT3, GRM3, GTPBP10, HGF, MAGI2, PCLO, PHTF2, POMZP3, PTPN12, RSBN1L, RUNDC3B, SEMA3A, SEMA3C, SEMA3D, SEMA3E, SLC25A40, SRI, STEAP1, STEAP2, STEAP4, TMEM243, TMEM60, UPK3B, ZNF804B

Column: NIHMS263168-supplement-3.pdf-210-MTERF
Caption: genes in WM262 cells, whereas there is minimal binding in WM451Lu cells (Fig. 3c, **Supplementary Tables 1**)
Genes (39): AKAP9, ANKIB1, ASB4, ASNS, BAIAP2L1, BET1, BHLHA15, BRI3, CALCR, CASD1, CDK6, COL1A2, CYP51A1, DLX5, DLX6, DYNC1I1, FAM133B, GATAD1, GNG11, GNGT1, KRIT1, LMTK2, NPTX2, PDK4, PEG10, PEX1, PON1, PON2, PON3, PPP1R9A, SAMD9, SAMD9L, SDHAF3, SGCE, SLC25A13, TAC1, TFPI2, TMEM130, VPS50

Column: NIHMS263168-supplement-3.pdf-211-TRRAP
Caption: genes in WM262 cells, whereas there is minimal binding in WM451Lu cells (Fig. 3c, **Supplementary Tables 1**)
Genes (36): AP4M1, ARPC1A, ARPC1B, ATP5MF, AZGP1, BUD31, CNPY4, COPS6, CPSF4, CYP3A4, CYP3A43, CYP3A5, CYP3A7, GAL3ST4, GJC3, GPC2, MCM7, OR2AE1, PDAP1, PILRB, PTCD1, PVRIG, SMURF1, STAG3, TAF6, TRAPPC14, TRIM4, ZBED8L, ZKSCAN1, ZKSCAN5, ZNF3, ZNF394, ZNF655, ZNF789, ZSCAN21, ZSCAN25

Column: NIHMS263168-supplement-3.pdf-212-PILRA
Caption: genes in WM262 cells, whereas there is minimal binding in WM451Lu cells (Fig. 3c, **Supplementary Tables 1**)
Genes (49): ACHE, ACTL6B, AGFG2, ALKBH4, AP1S1, CLDN15, COL26A1, CUX1, EPHB4, EPO, FBXO24, FIS1, GIGYF1, GNB2, IFT22, LRCH4, LRWD1, MEPCE, MOGAT3, MOSPD3, MUC17, MYL10, NAT16, NYAP1, ORAI2, PCOLCE, PILRA, PLOD3, POLR2J, POLR2J2, POLR2J3, POP7, PPP1R35, PRKRIP1, RASA4, SERPINE1, SH2B2, SLC12A9, SRRT, TFR2, TRIM56, TRIP6, TSC22D4, UFSP1, UPK3BL1, VGF, ZAN, ZCWPW1, ZNHIT1

Column: NIHMS263168-supplement-3.pdf-213-LRRC17
Caption: genes in WM262 cells, whereas there is minimal binding in WM451Lu cells (Fig. 3c, **Supplementary Tables 1**)
Genes (41): ARMC10, ATXN7L1, BCAP29, CBLL1, COG5, DLD, DNAJB9, DNAJC2, DOCK4, DUS4L, FBXL13, GPR22, HBP1, IFRD1, IMMP2L, KMT2E, LAMB1, LAMB4, LHFPL3, LRRC17, LRRN3, LSMEM1, NAMPT, NAPEPLD, NRCAM, ORC5, PIK3CG, PMPCB, PNPLA8, PRKAR2B, PSMC2, PUS7, RELN, RINT1, SLC26A3, SLC26A4, SLC26A5, SRPK2, SYPL1, THAP5, ZNF277

Column: NIHMS263168-supplement-3.pdf-214-TMEM168
Caption: genes in WM262 cells, whereas there is minimal binding in WM451Lu cells (Fig. 3c, **Supplementary Tables 1**)
Genes (45): AASS, ANKRD7, ARF5, ASB15, ASZ1, CADPS2, CAPZA2, CAV1, CAV2, CFTR, CPED1, CTTNBP2, FAM3C, FEZF1, FOXP2, FSCN3, GCC1, GPR37, GPR85, GRM8, HYAL4, ING3, IQUB, KCND2, LMOD2, LSM8, MDFIC, MET, NDUFA5, POT1, PPP1R3A, PTPRZ1, RNF133, RNF148, SLC13A1, SPAM1, ST7, TAS2R16, TES, TFEC, TSPAN12, WASL, WNT16, WNT2, ZNF800

Column: NIHMS263168-supplement-3.pdf-215-PAX4
Caption: genes in WM262 cells, whereas there is minimal binding in WM451Lu cells (Fig. 3c, **Supplementary Tables 1**)
Genes (43): AHCYL2, AKR1B1, AKR1B10, ATP6V1F, CALU, CCDC136, CEP41, CHCHD3, COPG2, CPA1, CPA2, CPA4, CPA5, EXOC4, FLNC, GARIN1A, GARIN1B, HILPDA, IMPDH1, IRF5, KLF14, LEP, LRGUK, LRRC4, MEST, METTL2B, MKLN1, NRF1, OPN1SW, PLXNA4, PODXL, RBM28, SLC35B4, SMO, SND1, SSMEM1, STRIP2, TMEM209, TNPO3, TSGA13, TSPAN33, UBE2H, ZC3HC1

Column: NIHMS263168-supplement-3.pdf-216-BPGM
Caption: genes in WM262 cells, whereas there is minimal binding in WM451Lu cells (Fig. 3c, **Supplementary Tables 1**)
Genes (39): ADCK2, AGK, AKR1D1, ATP6V0A4, BPGM, BRAF, CALD1, CHRM2, CLEC2L, CNOT4, CREB3L2, CYREN, DENND2A, DGKI, FAM180A, HIPK2, IFT56, KDM7A, KIAA1549, KLRG2, LUC7L2, MKRN1, MRPS33, MTPN, NDUFB2, NUP205, PARP12, PTN, RAB19, SLC13A4, SLC37A3, STRA8, SVOPL, TBXAS1, TMEM140, TRIM24, WDR91, ZC3HAV1, ZC3HAV1L

Column: NIHMS263168-supplement-3.pdf-217-KIAA1147
Caption: genes in WM262 cells, whereas there is minimal binding in WM451Lu cells (Fig. 3c, **Supplementary Tables 1**)
Genes (52): ARHGEF5, C7orf33, CASP2, CLCN1, CLEC5A, CNTNAP2, CTAGE6, CUL1, EPHA1, EPHB6, EZH2, FAM131B, GSTK1, KEL, MGAM, NOBOX, OR2A1, OR2A12, OR2A14, OR2A2, OR2A25, OR2A42, OR2A5, OR2A7, OR2F1, OR2F2, OR6B1, OR6V1, OR9A2, OR9A4, PIP, PRSS1, PRSS2, PRSS58, SOFU1, SSBP1, TAS2R3, TAS2R38, TAS2R39, TAS2R4, TAS2R40, TAS2R41, TAS2R5, TAS2R60, TCAF1, TCAF2, TMEM139, TPK1, TRPV5, TRPV6, WEE2, ZYX

Column: NIHMS263168-supplement-3.pdf-218-PDIA4
Caption: genes in WM262 cells, whereas there is minimal binding in WM451Lu cells (Fig. 3c, **Supplementary Tables 1**)
Genes (39): ABCB8, ABCF2, AGAP3, ASB10, ASIC3, ATG9B, ATP6V0E2, CDK5, FASTK, GBX1, GIMAP1, GIMAP2, GIMAP4, GIMAP5, GIMAP6, GIMAP7, GIMAP8, KCNH2, KRABD3, LRRC61, NOS3, NUB1, RARRES2, REPIN1, SLC4A2, SMARCD3, TMEM176A, TMEM176B, TMUB1, ZNF212, ZNF282, ZNF398, ZNF425, ZNF467, ZNF746, ZNF775, ZNF777, ZNF783, ZNF786

Column: NIHMS263168-supplement-3.pdf-219-WDR86
Caption: genes in WM262 cells, whereas there is minimal binding in WM451Lu cells (Fig. 3c, **Supplementary Tables 1**)
Genes (37): ACTR3B, CCDC125, CDK7, CENPH, CNPY1, CRYGN, DNAJB6, DPP6, DYNC2I1, EN2, ESYT2, GALNT11, GALNTL5, GTF2H2, HTR5A, INSIG1, KGD4, KMT2C, LMBR1, MARVELD2, MNX1, NAIP, NCAPG2, NOM1, OCLN, PAXIP1, PRKAG2, PTPRN2, RAD17, RBM33, RHEB, RNF32, SHH, TAF9, UBE3C, VIPR2, XRCC2

Column: NIHMS263168-supplement-3.pdf-220-SMN2
Caption: genes in WM262 cells, whereas there is minimal binding in WM451Lu cells (Fig. 3c, **Supplementary Tables 1**)
Genes (39): AKAP17A, AMELY, ASMT, ASMTL, AURKAIP1, BDP1, CARTPT, CD99, CRLF2, CSF2RA, DHRSX, GTF2H2, GTPBP6, IL3RA, MCCC2, NAIP, OCLN, P2RY8, PCDH11Y, PLCXD1, PPP2R3B, RPS4Y1, RUMY4, SERF1A, SERF1B, SHOX, SLC25A6, SMN1, SMN2, SRSF10, SRY, TAS1R3, TBL1Y, TGIF2LY, TMEM167B, TSPY1, TSPY2, ZBED1, ZFY

Column: NIHMS263168-supplement-3.pdf-221-USP9Y
Caption: genes in WM262 cells, whereas there is minimal binding in WM451Lu cells (Fig. 3c, **Supplementary Tables 1**)
Genes (28): BPY2, BPY2B, BPY2C, CD24, CDY2A, CDY2B, DAZ1, DAZ2, DAZ4, DDX3Y, EIF1AY, HSFY1, HSFY2, KDM5D, NLGN4Y, PRY, PRY2, RBMY1A1, RBMY1B, RBMY1D, RBMY1E, RBMY1F, RBMY1J, RPS4Y2, TMSB4Y, UTY, VCY, VCY1B

Column: NIHMS263168-supplement-3.pdf-222-DAZ2
Caption: genes in WM262 cells, whereas there is minimal binding in WM451Lu cells (Fig. 3c, **Supplementary Tables 1**)
Genes (39): AKAP17A, ARSD, ARSF, ARSH, ARSL, ASMT, ASMTL, BPY2, BPY2B, BPY2C, CD99, CDY1, CDY1B, CRLF2, CSF2RA, DAZ1, DAZ2, DAZ3, DAZ4, DHRSX, GTPBP6, GYG2, IL3RA, IL9R, MXRA5, NLGN4X, P2RY8, PLCXD1, PPP2R3B, PRKX, PUDP, SHOX, SLC25A6, SPRY3, STS, VAMP7, VCX3A, XG, ZBED1

Column: NIHMS263168-supplement-3.pdf-223-VCX
Caption: genes in WM262 cells, whereas there is minimal binding in WM451Lu cells (Fig. 3c, **Supplementary Tables 1**)
Genes (37): AMELX, ANOS1, ARHGAP6, ASB11, ASB9, BMX, CLCN4, EGFL6, FAM9A, FAM9B, FAM9C, FANCB, FRMPD4, GEMIN8, GLRA2, GPM6B, GPR143, HCCS, MID1, MOSPD2, MSL3, OFD1, PIGA, PIR, PNPLA4, PRPS2, RAB9A, SHROOM2, TBL1X, TLR7, TLR8, TMSB4X, TRAPPC2, VCX2, VCX3B, VEGFD, WWC3

Column: NIHMS263168-supplement-3.pdf-224-ACE2
Caption: genes in WM262 cells, whereas there is minimal binding in WM451Lu cells (Fig. 3c, **Supplementary Tables 1**)
Genes (50): ACOT9, ADGRG2, AP1S2, APOO, ARX, BCLAF3, BEND2, CA5B, CBLL2, CDKL5, CLTRN, CNKSR2, CTPS2, CXorf58, DDX53, EIF1AX, EIF2S3, GRPR, KLHL15, KLHL34, MAP3K15, MAP7D2, MBTPS2, NHS, PCYT1B, PDHA1, PDK3, PHEX, PHKA2, POLA1, PPEF1, PRDX4, PTCHD1, RAI2, RBBP7, REPS2, RPS6KA3, RS1, S100G, SAT1, SCML1, SCML2, SH3KBP1, SMPX, SMS, SYAP1, TXLNG, YY2, ZFX, ZRSR2

Column: NIHMS263168-supplement-3.pdf-225-MAGEB18
Caption: genes in WM262 cells, whereas there is minimal binding in WM451Lu cells (Fig. 3c, **Supplementary Tables 1**)
Genes (36): ATP6AP2, BCOR, CFAP47, CXorf38, CYBB, DCAF8L1, DMD, DYNLT3, FAM47A, FAM47B, FAM47C, FTHL17, GK, H2AP, IL1RAPL1, LANCL3, MAGEB1, MAGEB10, MAGEB16, MAGEB2, MAGEB3, MAGEB4, MAGEB6, MED14, MID1IP1, NR0B1, OTC, PRRG1, RPGR, SRPX, SYTL5, TAB3, TASL, TMEM47, TSPAN7, XK

Column: NIHMS263168-supplement-3.pdf-226-USP9X
Caption: genes in WM262 cells, whereas there is minimal binding in WM451Lu cells (Fig. 3c, **Supplementary Tables 1**)
Genes (44): ARAF, CASK, CDK16, CFP, CHST7, DDX3X, DIPK2B, DUSP21, EFHC2, ELK1, FUNDC1, GPR34, GPR82, JADE3, KDM6A, KRABD4, MAOA, MAOB, NDP, NDUFB11, NYX, RBM10, RGN, RP2, SLC9A7, SPACA5, SPACA5B, SSX1, SSX3, SSX4B, SSX5, SYN1, TIMP1, UBA1, USP11, USP9X, UXT, WASF2, ZNF157, ZNF182, ZNF41, ZNF630, ZNF674, ZNF81

Column: NIHMS263168-supplement-3.pdf-227-SSX4
Caption: genes in WM262 cells, whereas there is minimal binding in WM451Lu cells (Fig. 3c, **Supplementary Tables 1**)
Genes (43): CACNA1F, CCDC120, CCDC22, EBP, ERAS, FOXP3, FTSJ1, GAGE10, GAGE12J, GAGE13, GAGE2A, GAGE2D, GAGE2E, GAGE8, GATA1, GLOD5, GPKOW, GRIPAP1, HDAC6, KCND1, MAGIX, OTUD5, PCSK1N, PIM2, PLP2, PORCN, PPP1R3F, PQBP1, PRAF2, PRICKLE3, RBM3, SLC35A2, SLC38A5, SSX4, SSX4B, SUV39H1, SYP, TBC1D25, TFE3, TIMM17B, WAS, WDR13, WDR45

Column: NIHMS263168-supplement-3.pdf-228-GAGE2C
Caption: genes in WM262 cells, whereas there is minimal binding in WM451Lu cells (Fig. 3c, **Supplementary Tables 1**)
Genes (21): CLCN5, GAGE1, GAGE12C, GAGE12D, GAGE12E, GAGE12F, GAGE12G, GAGE12H, GAGE12I, GAGE2A, GAGE2B, GAGE2C, GAGE2D, GAGE2E, GAGE4, GAGE5, GAGE6, GAGE7, GAGE8, PAGE1, PAGE4
